Source: Rummagene, which extracts columns of genes from supplementary tables. Genes are given as human symbols even where the study used another organism, and not in the table's order.

Genes (10): AR ESR1 GABRA1 NCOA2 PRKACA PRSS1 PTGS1 PTGS2 RXRA SCN5A
Column: BMRI2021-5568791.nxml--Component_target
Caption: and the top 20 core targets of compound Xuanju capsule-related RA are shown in **Table 3**  The information of top 20 common targetsIL6GAPDHVEGFATNFAKT1MAPK3TP53CXCL8PTGS2EGFMMP9CCL2IL10IL1βMAPK8JUNCASP3MAPK1MYCMMP2

Genes (20): AKT1 CASP3 CCL2 CXCL8 EGF GAPDH IL10 IL1A IL6 JUN MAPK1 MAPK3 MAPK8 MMP2 MMP9 MYC PTGS2 TNF TP53 VEGFA
Column: BMRI2021-5568791.nxml--Gene

Paper: PMC8370818
